Paper: PMC12166786
Gene lists read by software from the paper's tables and supplementary files (Rummagene). Names were converted to human gene symbols, whatever the organism studied; row order is not kept.

Column: mmc2.xlsx-Sup_Table_1_HC_DG_PBMCS-symbol
Genes (27): ARL4A, ATF3, BTN3A3, CD69, CHI3L1, CISH, COPS2, CXCR2, DDIT3, HDC, HIF1A, IL5RA, KIAA1671, KLF3, LZTS2, MAP3K7CL, MC1R, MEGF6, MPIG6B, NRIP1, NXF1, PER1, PRDM1, SEMA4C, SGK1, SOCS3, TNFAIP3
